Paper: PMC11599228
Gene lists read by software from the paper's tables and supplementary files (Rummagene). Names were converted to human gene symbols, whatever the organism studied; row order is not kept.

Column: Supplementaryfile1.docx-0-Table_I_Primers_used_in_RT-QPCR_experiments
Genes (6): KCNA3, NOS2, KCNN4, P2RX7, CD36, RPL18
